Paper: PMC9933905
Source: Rummagene, which extracts columns of genes from supplementary tables. Genes are given as human symbols even where the study used another organism, and not in the table's order.

Column: Table_2.xlsx-Sheet1-Gene
Caption: Research Institute (CRI) iAtlas platform(https://isb-cgc.shinyapps.io/iatlas/) (20). The details of these cohorts were summarized in **Supplement Table 2**  Click here for additional data file
Genes (53): CRCT1, FAM25A, SSPN, PAX5, DDIT4L, CASP14, LYPD5, CFTR, TPM2, SERPINH1, PAGE1, MYL9, GLDC, PYROXD2, VAT1L, CLDN10, RNF182, COMP, CRB3, SHISA3, REG3A, PKP1, DSC3, RASL12, SYNPO2, ANO1, RSPO3, DACT3, KCNMA1, NKAIN1, PMEPA1, USP51, IGFL2, GTSF1, CDH1, TAS2R60, STRA6, SMPX, EBF4, SNED1, SERPINB2, USP2, DNM1, ZNF727, PCDH11Y, OR9Q1, ZNF479, BCAT1, GEM, ROPN1L, NKAIN2, TAL1, HPSE
